Gene lists read by software from the paper's tables and supplementary files (Rummagene). Names were converted to human gene symbols, whatever the organism studied; row order is not kept.

Genes (464): ABHD4 ABRAXAS1 ACP3 ACSF2 ACSL1 ACSM3 ADAMTS15 ADD3 ADGRA2 ADGRG1 ADORA2A ADORA2B AEN AGPAT2 AGRN AGTPBP1 AJUBA AKAP5 AKR1B10 AKR1C1 ALPK2 AMIGO2 ANG ANKRD1 ANKRD30A ANKRD42 AOX1 APCDD1L APOBEC3F ARHGAP42 ARHGDIA ARID4A ARMC6 ATAD3B ATF5 ATG101 ATG4D ATOSA ATP6V0B ATRIP AXL BCAR1 BCAS4 BCL11A BCL2L1 BCL2L11 BCO2 BDKRB1 BDNF BGN BIN3 BIRC3 BOC BOK BRMS1 BSCL2 BTBD6 BTBD8 BTG2 C1RL C5 CARD10 CC2D2B CCDC112 CCDC152 CCDC34 CCDC88B CCNG2 CD24 CD274 CDC42EP1 CDON CFI CLCF1 CMC1 CNTNAP2 COL5A2 COLEC12 COPZ2 CPE CPM CPNE2 CRACD CRISPLD1 CRYL1 CSRNP1 CSRP2 CT45A2 CTCFL CTSD CTSH CYP39A1 DAW1 DCAF15 DCLK2 DDIT3 DENND1B DIAPH2 DISP1 DMPK DNAH6 DOCK2 DOCK4 DOHH DOK1 DOK6 DPH2 DSP DTX2 DUS3L DUSP1 DUSP5 ECM1 EEPD1 EFEMP1 EFNB3 EGLN2 EHBP1 EID2B EIF5AL1 ELAPOR1 EN1 EPHA2 EPHB2 EREG ERMAP F3 F8 FADS2 FAM184A FAM47E FAM76A FAP FAT4 FBXL20 FBXW5 FGF2 FLNA FLNC FOSL1 FSTL3 FUCA1 FZD7 GAB1 GAS1 GAS2L1 GBP2 GET4 GGACT GHR GKAP1 GLIPR1 GLT8D2 GPC4 GPR87 GRPR GUCY1A1 GUCY1B1 GYG2 H3-5 HBP1 HECA HKDC1 HLTF HMCN1 HMGN5 HMOX1 HNRNPA1L2 HOXA5 HOXC4 HRAS HTRA1 HYI ID1 IFFO2 IFI6 IFT74 IFT81 IGFBP4 IGSF10 IL17RC IL17RD ING5 INSIG1 IQGAP2 IRAK1 ITGA3 ITGB3 JMY JPH1 JUN KDM1A KIFC3 KLF12 KLF9 KLHL24 KRT18 KRT80 LCTL LDB2 LETM2 LGALSL LIMK1 LRCH2 LRP1B LRRC17 LRRCC1 LSAMP LUM MANBA MAP1LC3B2 MAP3K14 MBD3 MCRIP1 MCTS2 MEX3A MFAP4 MFSD12 MGAT5B MGP MICAL2 MICALL1 MIGA2 MIMS2 MINPP1 MKX MLLT3 MLPH MME MMP16 MMP3 MNS1 MOCS2 MON1A MPP4 MRPL54 MRPL55 MSMO1 MSS51 MT2A MTAP MTUS2 MXI1 MYLIP MYO5B NCAPH2 NCDN NCLN NCOA5 NDRG1 NELL2 NFASC NFIA NIBAN2 NID2 NIPSNAP1 NOC4L NOL12 NOVA1 NPR3 NR2F1 NREP NRN1 NTMT1 PAQR8 PARD6G PCDH18 PCOLCE PDCD4 PDE11A PDE5A PDK4 PDLIM2 PDZRN3 PEA15 PEG10 PFDN4 PFKFB4 PHF19 PHLDA1 PIEZO2 PITPNM3 PKD1L1 PLAU PLAUR PLCB4 PLD1 PLEKHG4 PLIN2 PLK2 PLPP4 PLXDC2 PNRC1 PODXL POLR2J3 POLR2L POLR2M PPCDC PPIAL4D PPIAL4G PPP1R14B PPP1R15A PPP1R9A PRKAG2 PRKCH PRKG1 PROSER2 PRRX1 PRSS12 PRXL2A PTGES PTGFR PTGR2 PTGR3 PTX3 PXYLP1 R3HDM2 RAB40B RAET1E RAPGEF4 RAPGEF5 RARA RASSF1 RASSF7 RAVER2 RCE1 RDH10 REC8 RGS4 RHBDD3 RHOBTB2 RNASE4 RNASET2 RNF150 RPL39L RPS19BP1 RPS6KA4 RPUSD1 RYR1 SACK1G SAT1 SCARA3 SCD SDHAF4 SELENOP SEMA3A SEMA5A SEMA7A SENP7 SERINC2 SERPINB8 SERPINF1 SERPINI1 SESN2 SETBP1 SGK1 SH2D4A SH3RF2 SIAE SIPA1L3 SIRT3 SIVA1 SIX1 SIX3 SLC2A3 SLC38A12 SLC38A4 SLC4A4 SLC66A3 SLC7A5 SLITRK5 SMIM14 SMTN SNCA SNX8 SOCS3 SOX4 SPATA6 SPHK1 SPOCK1 SQLE SRGN SRM SRPX SSNA1 STAT4 STAU2 STC1 STEAP2 STK11IP STK40 STON1 STX1A STX3 SULF2 SUV39H1 SYNE1 SYNPO2 SYTL3 TAGLN TARBP2 TAX1BP3 TCAF1 TELO2 TET1 TGFB1I1 TIAM2 TIMM13 TMED1 TMEM117 TMEM135 TMEM158 TMEM184A TMT1A TMTC2 TNC TNFRSF12A TOR4A TP53INP1 TPD52L1 TRHDE TRIM9 TRIML2 TRMT61A TSHZ2 TSPAN31 TSSC4 TSTD3P TUBA1C TUBA4A TUBB2A TUBB4B TWIST1 TXNDC16 TXNIP TXNRD2 UBASH3B UBE2S UCP2 UPP1 UQCC3 VANGL2 VASH2 WDR54 WDR62 WTIP WWC1 YJU2 YJU2B YPEL2 ZCCHC7 ZDHHC12 ZFP14 ZNF18 ZNF25 ZNF277 ZNF441 ZNF525 ZNF555 ZNF704 ZNF808 ZNF814 ZNF90 ZYX
Column: oncotarget-08-3854-s002.xlsx-LSD1_vs_CRT-Gene_expression_levels_are_presented_as_log2_of_fold_change_of_siLSD1_treated_samples_respect_the_control

Genes (578): AACS ABCG2 ABHD3 ABHD4 ACAT2 ACSL1 ACSS2 ADA ADGRG1 ADORA2A ADPRS AEN AGRN AHNAK2 AK9 ALDOC AMDHD2 AMIGO2 ANK2 ANKRD1 ANKRD18B ANKRD30A ANKRD36B ANKRD37 ANKZF1 AP5Z1 ARAP1 ARHGAP23 ARHGEF18 ARHGEF39 ARHGEF5 ARMC5 ARRDC1 ARRDC3 ASF1A ATG101 ATG4D ATG9A ATOH8 ATP13A1 ATP13A2 ATP23 ATP6AP1 ATP6V0B ATP6V0C ATP6V0D1 ATP6V0E2 ATP6V1B2 AUP1 B3GAT3 B4GALT5 BBC3 BCAR1 BCL11A BCL2L1 BCL7B BCL9L BDKRB1 BDNF BFSP1 BHLHE40 BHLHE41 BIRC3 BRCA1 BRI3 BSCL2 BTBD9 C2CD2L CABLES1 CAPN10 CAPRIN2 CASP6 CBLB CBR4 CBX5 CCDC107 CCDC112 CCDC138 CCDC34 CCDC85B CCNA2 CD276 CD70 CDCA7 CDK1 CDKN2D CELSR3 CEMP1 CENPH CENPK CENPV CEP57L1 CEP70 CEP78 CERS4 CETN3 CFI CHEK2 CHKA CHPF CHRNA5 CHST3 CIBAR1 CIC CLCF1 CLDN15 CLN3 CLN8 CLU CMC1 CMTM7 CNTNAP2 COL18A1 COQ3 COX18 CPA4 CPEB2 CREBRF CRTC1 CSRNP1 CT45A2 CT45A5 CTDSP1 CTNS CTSA CTSD CUTC CXCL16 CYB561A3 CYFIP2 CYP39A1 DAG1 DAPK1 DDIT3 DDRGK1 DGKD DHCR24 DHCR7 DHFR DMPK DNAH14 DNHD1 DOCK2 DOCK3 DPH1 DPP7 DRC8 DSCC1 DTD2 DUS3L DUSP1 DUSP3 DUSP4 DUSP5 DYNLT2B EBP EDEM1 EEA1 EEF1AKMT2 EEIG1 EEPD1 EFNA1 EIF5AL1 ENDOV ENO2 EPG5 EPHA2 EPHA4 EPHB2 ERP29 ESRRA EXT1 FABP5 FADS2 FAM111A FAM13C FAM161A FAM185A FAM50A FBXO32 FBXO36 FBXO4 FGF11 FKRP FLCN FNIP2 FOSL1 FRMD8 FUOM FZD6 GALNS GCSH GDF15 GEM GET4 GGCT GINS1 GINS2 GINS4 GIT1 GLIS2 GLP2R GNG2 GNPDA1 GPER1 GPN3 GPNMB GPR108 GPR63 GRN GSTA4 GSTCD GTF2H2C GTF2IRD2B GUCY1B1 HAGH HDAC5 HEBP2 HELLS HEXD HIVEP2 HK2 HKDC1 HMGB3 HMGXB3 HMMR HNRNPU HPS1 HS1BP3 HSD17B7 HSF1 HSPB7 HSPB8 ICA1L IGF2R IGFBP2 IL17RC IL21R IL6R INSIG2 IQCK IQGAP2 IRAK2 IRS1 IRS2 ITGA3 ITGB3BP ITGB5 ITPR1 IVNS1ABP JMJD6 KCNK2 KDM3A KDM5C KIAA1217 KIF15 KIFC3 KIRREL1 KLC4 KLHDC8B KLHL21 KMT2D KNSTRN KRT80 LAMB3 LATS2 LDB2 LDLR LGALS8 LMAN2 LMTK2 LPCAT1 LRP5 LRR1 LRRC8A LRRCC1 LSS LYPD6 MAD1L1 MAD2L1 MAFF MAFG MAFK MAGOHB MAP1S MAP2K3 MAP3K11 MBD6 MCEE MCOLN1 MCTP1 MCUB MEGF8 METTL5 METTL8 MEX3A MFSD12 MGAT4B MGAT5B MIGA2 MINK1 MIS18A MLF1 MLPH MMP14 MMP3 MND1 MNS1 MON1B MOSPD1 MPP4 MRPL49 MSC MTAP MTERF3 MTHFR MUL1 MVD MVK MYCBP MYEF2 MYO5B NAGLU NAGPA NAT9 NCKAP5L NCOA5 NDRG1 NEDD1 NEDD9 NFYB NMT2 NPC1 NPFFR2 NPHP1 NPL NREP NRG1 NSDHL NT5E NTAQ1 NUPR1 OGFRL1 OLR1 ORAI3 ORC3 ORC5 P2RX4 PACS2 PAQR8 PARD6G PARP2 PARPBP PBK PCGF6 PDCD5 PER1 PEX7 PFKFB4 PGAP6 PGPEP1 PHC2 PIP4P1 PKN1 PLAU PLAUR PLBD2 PLD6 PLEKHA7 PLEKHM2 PLEKHO1 PLIN2 PLPP2 PLPP4 PLXNA2 PODXL POFUT2 POFUT4 POLE2 POLE3 POLR3G POR PPARGC1A PPM1H PPP1R13L PPP1R15A PPP1R3B PPP2R2C PRIM1 PRIM2 PRIMPOL PRKCA PRTG PRUNE2 PSKH1 PTCD2 PTGES PTGFR PTN QSOX1 RAB11FIP3 RAD54B RALGDS RAMP1 RANBP1 RANBP17 RBBP9 RCE1 RDM1 RETREG2 RGS4 RHOBTB2 RIDA RILP RMDN2 RMI2 RND3 RNF24 RNF6 RPGRIP1L RPP40 RPUSD1 RTKN2 RUMY2 RUMY4 RUSC2 RWDD1 RWDD2B SAAL1 SANBR SAT1 SBF1 SCAMP2 SEMA4B SENP7 SERPINB8 SESN2 SFR1 SFXN3 SGK1 SH2D4A SH2D5 SH3BP5L SIAE SIPA1L3 SIRT2 SIRT7 SLC12A8 SLC17A5 SLC19A3 SLC1A4 SLC20A1 SLC22A23 SLC25A15 SLC27A2 SLC2A1 SLC2A3 SLC2A6 SLC35H1 SLC36A1 SLC38A12 SLC3A2 SLC46A3 SLC52A2 SLC61A1 SLC6A8 SLC75A1 SLC7A5 SLITRK5 SMCR8 SMG5 SMIM3 SMIM8 SMPD1 SMPDL3A SMTN SNX8 SOHLH2 SORBS1 SORL1 SORT1 SPC25 SPNS1 SPP1 SPRY2 SPSB1 SQSTM1 SREBF2 SRR SSH2 SSTR2 ST8SIA4 STARD3 STBD1 STC1 STEAP1 STING1 STK11IP STK40 STON1 STX1A STX3 SUMF1 SVIL SYNGR2 SYNPO2 TAF5 TBC1D13 TBC1D17 TCIRG1 TES TET1 THEM6 TIMP2 TLCD2 TMA16 TMCO6 TMED1 TMEM115 TMEM158 TMEM184A TMEM200B TMEM222 TMEM52B TMEM91 TNFRSF12A TNFSF9 TNIK TOB1 TOLLIP TOR4A TPCN1 TPP1 TRIB3 TRIM41 TRIM55 TRIM8 TRIML2 TSC22D3 TSKU TSLP TSPAN8 TSSC4 UAP1L1 UPP1 UTS2 VAMP4 VASH2 VEGFA VEGFB VGLL4 VLDLR WBP2 WDR37 WDR54 WDR81 WTIP XRCC2 YEATS4 YIPF3 YJU2 ZC3H12C ZFP28 ZFYVE26 ZMIZ2 ZNF114 ZNF25 ZNF273 ZNF384 ZNF408 ZNF461 ZNF519 ZNF528 ZNF646 ZNF668 ZNF695 ZNF714 ZP3
Column: oncotarget-08-3854-s002.xlsx-TCP_vs_CRT-Gene_expression_levels_are_presented_as_log2_of_fold_change_of_TCP_treated_samples_respect_the_control

Paper: PMC5354800
